Paper: PMC11779641 (part 2 of 2)
Source: Rummagene, which extracts columns of genes from supplementary tables. Genes are given as human symbols even where the study used another organism, and not in the table's order.

Column: 43018_2024_882_MOESM3_ESM.xlsx-Suppl_Table2-Unnamed_41
Genes (1714): A2ML1 AARS2 AASS ABCA10 ABCA12 ABCA13 ABCA4 ABCA7 ABCB4 ABCB5 ABCF2 ABCF3 ABHD3 ABI1 ACAP2 ACBD3 ACBD5 ACO1 ACSM2A ACSM3 ADAM10 ADAM18 ADAM7 ADAM9 ADAMTS17 ADAMTS18 ADAMTS3 ADAMTSL2 ADAT1 ADCY8 ADCY9 ADGRA1 ADGRB3 ADGRD1 ADGRE1 ADGRG6 ADGRV1 ADIPOR1 ADIPOR2 ADNP2 ADSL AEBP2 AGAP3 AGAP5 AGL AGO1 AHCTF1 AHI1 AJM1 AK7 AK9 AKAP13 AKR1C2 AKR1D1 AKR1E2 ALDH3A1 ALG10B ALG6 ALLC ALPG ALPK2 AMACR AMD1 AMER3 AMIGO3 ANAPC16 ANGPT1 ANGPTL2 ANK1 ANK2 ANKIB1 ANKRD12 ANKRD13C ANKRD13D ANKRD26 ANKRD27 ANKRD36C ANKRD40 ANKRD42 ANO4 ANXA2R AP2M1 AP3B2 APAF1 APC APC2 APEX2 APOB APPL2 ARFGEF3 ARHGAP20 ARHGAP24 ARHGAP32 ARHGAP33 ARHGAP45 ARHGAP5 ARHGAP9 ARHGEF19 ARID1A ARID3B ARK2C ARL13A ARMC10 ARMC5 ARMC9 ARMCX4 ARMH2 ASAP2 ASCC2 ASH1L ASIC1 ASPM ASXL1 ASXL3 ATF2 ATF7 ATG3 ATIC ATM ATOSA ATP13A1 ATP2B3 ATP6AP1 ATP6V0E1 ATP6V1B1 ATP6V1B2 ATP7A ATP7B ATP8B4 ATPAF1 ATR AVEN AZI2 B3GALNT2 B4GALNT3 B4GALT2 BAHCC1 BAP1 BAX BAZ2A BAZ2B BCAN BCAR3 BCAS3 BCL11A BCL11B BCL6B BCL7C BCL9 BDP1 BLMH BLTP3B BMP5 BMPER BMX BNC1 BNIP5 BNIPL BPIFB4 BRD9 BRINP1 BRINP2 BRWD1 C10orf71 C11orf96 C14orf180 C17orf75 C18orf54 C18orf63 C1orf146 C1orf159 C2orf80 C3 C3orf70 C4BPA C4orf50 C5 C5orf34 C5orf52 C6orf136 C7orf25 C8orf48 CA7 CAB39L CABS1 CACNA1E CACNA1G CACNG1 CACNG6 CAD CAMK2N2 CAMSAP1 CAMSAP2 CAND1 CAND2 CANX CAPN10 CAPN7 CARD11 CARD18 CARMIL2 CASKIN2 CASP10 CAST CBFB CBLB CBLL2 CBLN4 CC2D1A CC2D2B CCBE1 CCDC13 CCDC141 CCDC181 CCDC33 CCDC6 CCDC7 CCDC83 CCDC86 CCDC88C CCN4 CCNB1 CCNG1 CCNJL CCNL2 CCNT2 CCZ1 CD2AP CD36 CD6 CD84 CDC42BPA CDC42EP3 CDCA7 CDH1 CDH16 CDH19 CDH3 CDH6 CDHR1 CDIPT CDK10 CDK12 CDK18 CDK3 CDK5 CDK5RAP3 CDKN2A CEACAM4 CECR2 CELA2B CELF3 CELSR1 CELSR3 CENPB CEP350 CETN3 CFAP126 CFAP43 CFAP44 CFAP47 CFAP52 CFAP54 CFAP57 CFAP96 CFAP97 CFHR5 CFTR CHD1L CHD9 CHI3L1 CHIC1 CHM CHMP2A CHODL CHRDL2 CHRNG CHSY3 CIC CIITA CKAP5 CKMT2 CLDN16 CLEC4F CLEC4G CMYA5 CNGA2 CNGA3 CNNM3 CNTN5 CNTN6 CNTNAP3 CNTNAP3B CNTNAP4 COG8 COL15A1 COL22A1 COL4A2 COL4A3 COL5A2 COL6A1 COL6A3 COL7A1 COL9A1 COLEC10 COLEC12 COPA COPS5 CORO7 COXFA4 CPAP CPB1 CPLANE1 CPSF1 CPSF6 CPT1C CPXM1 CPZ CRAMP1 CREB3L1 CREB3L3 CREBBP CRK CRMP1 CROCC2 CROT CRTAP CRYBG2 CRYBG3 CRYM CSF3R CSHL1 CSMD2 CSMD3 CSNK2A2IP CSPG4 CSRNP3 CST6 CTLA4 CTNNBL1 CTNND2 CTPS2 CTR9 CTSC CUBN CUL2 CXorf66 CYLC2 CYP11B2 CYP2D6 CYP2U1 CYP7A1 CYP8B1 CYSLTR1 DAB2IP DACT3 DAP DAW1 DBH DBNDD1 DCAF15 DCAF17 DCAF6 DCAF8L2 DCHS1 DCHS2 DCSTAMP DCTN4 DDX18 DDX4 DDX41 DDX42 DDX46 DDX56 DEDD DEFB119 DENND2A DENND4B DENND6B DESI2 DGKK DHDH DHRSX DHX29 DHX32 DHX34 DHX38 DIDO1 DIS3L DISC1 DLG1 DLG2 DLG4 DLL4 DMD DMRTA1 DMTN DMXL1 DNAAF9 DNAH10 DNAH11 DNAH14 DNAH17 DNAH3 DNAH5 DNAH8 DNAI3 DNMT3B DOCK1 DOCK10 DOHH DOK3 DOLK DPAGT1 DPH7 DPP4 DPP9 DRC4 DSCAML1 DSG1 DSN1 DSP DST DSTYK DTL DUSP9 DYNC1H1 DYNLT2 DYSF E2F3 EBF3 ECT2 EDEM3 EDN1 EDNRA EDRF1 EFR3A EHBP1 EHMT1 EIF2AK1 EIF2AK3 ELAPOR1 ELK4 ELOVL4 EMCN EMID1 ENG ENKD1 ENTPD3 ENTPD4 EP300 EP400 EPB41L1 EPDR1 EPG5 EPHX2 EPM2AIP1 EPS8 EPS8L1 ERBB2 ERFE ERN2 ESR1 ESS2 ETV4 EVA1C EVL EXOC1 EXOC2 EXOC6B EXOSC3 EXOSC5 EXT1 EYS F13A1 F13B F9 FAM110A FAM117B FAM133B FAM135A FAM168A FAM174C FAM178B FAM186A FAM234B FAM47C FAN1 FANCM FASLG FASN FASTK FASTKD1 FAT2 FAT3 FBN2 FBRS FBXL2 FBXL3 FBXL6 FBXO11 FBXO38 FBXO43 FBXO5 FBXO6 FBXO7 FBXW7 FCMR FCN1 FCRL4 FCRL5 FEM1A FER FERMT1 FFAR1 FGD5 FGGY FILIP1 FJX1 FLG2 FLNA FLNB FLT4 FNBP1L FNBP4 FNDC3A FOXA1 FOXD4 FOXF2 FOXI1 FOXM1 FOXN4 FOXP1 FRAS1 FREM1 FREM3 FRMD6 FRMPD3 FRY FSIP1 FSIP2 FSTL5 FTO FYN FZD10 FZD9 GAB2 GAB3 GAL3ST3 GALM GALNT13 GALNT8 GAMT GAPVD1 GARIN5B GARNL3 GATA3 GBP2 GBP6 GDF5 GDPD1 GDPD2 GDPD3 GEMIN5 GGT5 GGT7 GHR GID4 GIMAP1-GIMAP5 GJE1 GK5 GLA GLE1 GLYCTK GMCL1 GNL3L GOLGA1 GOLGA4 GOLGA6L2 GOLGA8H GOLGB1 GOLPH3L GORAB GORASP2 GPATCH2L GPD2 GPIHBP1 GPLD1 GPR132 GPR161 GPR32 GPR61 GPR84 GPX3 GRB7 GRIN3B GRM1 GRM4 GRM7 GSAP GSDMD GSE1 GTF2B GTF3C2 GTF3C4 GTPBP10 GTPBP2 GUF1 GXYLT1 H2AC7 H3C12 H3C3 H4C3 HAAO HAGHL HAND1 HARS1 HBEGF HCN1 HCRTR1 HDAC10 HDAC9 HDC HDGFL2 HEATR1 HEATR3 HECTD4 HECW1 HECW2 HELZ HELZ2 HERC6 HERPUD2 HES4 HEXD HFM1 HIC1 HIP1 HIP1R HIVEP1 HIVEP2 HIVEP3 HKDC1 HMCN1 HMCN2 HMG20B HMGB1 HNRNPH1 HNRNPH3 HNRNPU HOOK2 HOOK3 HORMAD1 HORMAD2 HOXA13 HOXA5 HOXC9 HRH2 HS6ST2 HS6ST3 HSD17B14 HSPG2 HSPH1 HTATSF1 HTR2A HTR2C HTRA1 HTRA3 HUS1B HYAL4 HYI HYKK HYOU1 IARS2 ICE2 IDH3A IDI1 IDS IFNAR2 IGF1R IGHMBP2 IKZF4 IL1R2 IL1RAPL2 IL1RN IL27RA IL32 IL9R ILF3 INF2 INPP4A INPP4B INPP5E INSC INTS6L INTS7 INVS IPO4 IQGAP1 IRAG2 IRF2BP2 IRS4 ISOC2 ISX ITCH ITGA1 ITGA8 ITGAL ITGAM ITGB1BP1 ITGBL1 ITIH1 ITIH6 ITM2B ITPR2 ITPRIP IWS1 JADE3 JAML JCAD JHY JMJD1C JMJD4 JPH2 KANK1 KANK4 KAT2B KBTBD6 KCNA5 KCNB1 KCNB2 KCNC2 KCNE2 KCNH6 KCNH8 KCNJ16 KCNJ4 KCNJ8 KCNMA1 KCNN4 KCNQ3 KCNQ4 KCNT2 KDM1B KDM4A KDM4B KDM6A KHDRBS1 KIAA0232 KIAA0930 KIAA1217 KIF15 KIF16B KIF18B KIF1C KIF20B KIF21B KIF25 KIF26B KIF4A KIF5C KIRREL3 KITLG KLF4 KLHDC1 KLHDC7B KLHL1 KLHL10 KLHL13 KLHL3 KLHL8 KLK6 KLKB1 KMT2A KMT2C KPRP KRT10 KRT71 KRTAP10-1 KRTAP5-4 L1TD1 L3MBTL1 LAD1 LAMA1 LAMB4 LAPTM4B LCE2A LCN9 LCOR LDHAL6A LDHC LDLR LEKR1 LELP1 LGI4 LGR5 LGR6 LHFPL3 LIG1 LILRA1 LILRA2 LILRA6 LIME1 LIPH LLGL2 LMAN1 LMOD1 LMOD2 LONP2 LONRF2 LRFN2 LRGUK LRIT3 LRP12 LRP2 LRP6 LRRC14 LRRC20 LRRC30 LRRC36 LRRC53 LRRC66 LRRIQ1 LRRTM1 LRRTM3 LRTM2 LRTM3 LSM3 LTBP4 LURAP1 LY6H LY75 M1AP MACF1 MAD1L1 MAGEA8 MAGEC1 MAJIN MALRD1 MAN1A1 MAN2A2 MAN2B1 MAN2B2 MAP1B MAP3K10 MAP3K3 MAP4K4 MAP6 MAPK1 MAPKAP1 MARCHF6 MARCO MARK4 MAST4 MAT1A MATN2 MATR3 MBLAC1 MCM10 MCM3AP MCM9 MCMDC2 MDGA1 MDH1B MED12 MED23 MEDAG MEFV MEPCE METTL13 METTL17 METTL3 MFN1 MGA MGAM MGAM2 MGAT5 MIDEAS MIGA1 MIPOL1 MISP MKS1 MLC1 MMADHC MMGT1 MMP11 MMRN1 MMS19 MN1 MORC2 MPO MPP4 MRGPRX4 MRI1 MROH2A MROH2B MROH9 MRPL18 MSH6 MSL3 MT1E MTA1 MTRR MTUS2 MUC12 MUC16 MUC19 MUC3A MUC4 MUC5B MUTYH MXD3 MXRA5 MXRA8 MYBL2 MYCT1 MYH10 MYH13 MYH15 MYH4 MYH7B MYO10 MYO15B MYO1A MYO1B MYO1G MYO6 MYO7B MYOC MYOCD MYOM2 NAA11 NABP2 NAP1L2 NAT2 NAV1 NAV3 NBN NCF2 NCOA3 NDOR1 NDUFAF6 NEB NECTIN4 NEIL2 NELL1 NES NEU1 NEU2 NEXN NFASC NFKBIZ NHS NIBAN2 NIFK NIN NINL NKAIN2 NLGN4X NLRP2 NLRP3 NMI NOL8 NOTCH1 NOTCH4 NOX4 NPAS4 NPC1L1 NPC2 NPEPL1 NPEPPS NPFFR1 NPHP1 NPVF NPY2R NR1H4 NR5A2 NRBP1 NRG2 NRK NRP2 NRROS NRXN1 NSD1 NSD2 NSUN4 NTNG1 NTNG2 NUAK2 NUB1 NUDC NUMA1 NUP107 NUP160 NUP188 NUP205 NUP42 NUP93 NUSAP1 NUTM1 NUTM2D NWD2 NXPE4 OBSCN OBSL1 OCA2 ODAPH OLFM1 OR10J5 OR10W1 OR12D3 OR13C9 OR14K1 OR2AJ1 OR2B2 OR2L8 OR2M2 OR2T8 OR4N5 OR51B4 OR51B5 OR51D1 OR52N5 OR5AP2 OR5T1 OR5W2 OR6C6 OR6C65 OR6N1 OR8G3 OR8U1 OR9Q2 OSMR OSTC OTOF OTUD7B OVCH1 PABPC1 PACS2 PADI3 PADI4 PAGE2 PALB2 PALM PALM3 PAN3 PAPLN PAPOLA PAPOLG PAPSS2 PARD3B PARN PARP1 PARP4 PARVA PCARE PCBP2 PCBP4 PCDH11X PCDH15 PCDH7 PCDHA1 PCDHB13 PCDHB2 PCDHB4 PCDHGA11 PCDHGB3 PCDHGC3 PCDHGC5 PCK1 PCNT PCNX1 PCNX4 PCSK1N PDCD2 PDE4B PDE4D PDE6B PDE7A PDGFRA PDIA2 PDXDC1 PDXP PDZD2 PDZD7 PEG3 PES1 PEX3 PFKFB1 PHACTR1 PHF14 PHF3 PHKA1 PHYKPL PIEZO1 PIEZO2 PIGP PIH1D2 PIK3CA PIK3CD PIK3R3 PIP PIP5K1A PITPNM2 PKHD1 PKHD1L1 PKP1 PLA2G4F PLAA PLCB1 PLCB3 PLCE1 PLCH1 PLCXD1 PLEKHA6 PLEKHB2 PLEKHD1 PLEKHG1 PLEKHG2 PLEKHG6 PLEKHH1 PLEKHH2 PLEKHM3 PLIN1 PLOD1 PLPP1 PLPPR5 PLS3 PLSCR4 PLVAP PMS1 PNMA6E PNO1 PNPLA2 PNPLA6 PNPLA7 PNPO PODXL PODXL2 POGK POGZ POLA1 POLG2 POLH POLM POLQ POLR3C POM121L12 POP5 POU3F4 POU6F2 PPARGC1A PPFIA1 PPFIA2 PPFIA3 PPIL2 PPIL4 PPIP5K1 PPM1E PPM1H PPM1K PPP1R18 PPP1R3A PPP1R3F PPP4R4 PRAMEF13 PRDM16 PRICKLE2 PRKCZ PROP1 PRPF18 PRPF3 PRPF8 PRPH2 PRR14L PRR20G PRR36 PRRC2A PRRC2C PRUNE2 PRX PSD PSMB7 PSMC6 PSMD7 PTCD3 PTCH1 PTCHD3 PTK7 PTPDC1 PTPN14 PTPN22 PTPN7 PTPRD PTPRF PTPRM PTPRQ PUF60 PWP1 PXDN PXK PXMP4 RAB1A RAB3B RAB3GAP2 RAB3IL1 RABGAP1L RABIF RADX RAI14 RALGAPA2 RANBP17 RANBP2 RAPGEF2 RASA3 RASGRF1 RASGRF2 RASSF10 RASSF2 RAVER1 RB1 RBBP4 RBM19 RBM20 RBM26 RBM45 RCBTB2 RCSD1 RDH13 REC114 REM2 REV1 REV3L REX1BD RFPL2 RGL1 RGL3 RGPD4 RGS3 RHD RHOB RIC8A RIC8B RIF1 RIMS1 RIMS2 RINT1 RIOX1 RIPK3 RLF RMDN2 RNF10 RNF111 RNF169 RNF17 RNF215 RNF225 RNF32 RNPEPL1 ROCK1 RP1L1 RPA1 RPE65 RPGR RPL10 RPL24 RPP25L RPS6KA5 RPUSD1 RPUSD2 RRAGC RSF1 RUFY1 RXFP1 RYR2 S1PR5 SAGE1 SALL1 SAMD9 SAP130 SART1 SCAF8 SCML1 SCN1A SDHA SDK1 SDR16C5 SEC62 SECISBP2 SEH1L SEL1L2 SEL1L3 SEMA6D SEPTIN7 SETD1A SETD1B SETD2 SETDB1 SETX SF3B4 SFPQ SGSM1 SGSM2 SGSM3 SH3BP1 SH3D19 SH3PXD2A SHCBP1 SHFL SHISA7 SHKBP1 SHROOM3 SIDT1 SIGLEC7 SIN3A SLC10A5 SLC11A1 SLC12A2 SLC15A1 SLC16A10 SLC16A8 SLC17A3 SLC23A2 SLC24A4 SLC25A33 SLC26A11 SLC29A4 SLC34A2 SLC35G3 SLC36A1 SLC38A4 SLC39A1 SLC3A2 SLC41A3 SLC47A1 SLC52A2 SLC5A8 SLC67A2 SLC6A15 SLC6A18 SLC6A5 SLC6A9 SLC7A2 SLC8A1 SLC8A3 SLC9C1 SLCO1B3 SLCO2A1 SLF1 SLIRP SLIT1 SLITRK3 SLITRK4 SLITRK5 SMARCA1 SMARCA4 SMARCC1 SMARCD1 SMC1A SMC4 SMC6 SMOX SMTN SMU1 SNAPC4 SNRNP200 SNRNP25 SNRPA1 SNTB1 SNTB2 SNX20 SNX21 SNX7 SOCS1 SOHLH2 SORBS2 SOX1 SOX13 SOX17 SOX3 SOX30 SPARC SPATA24 SPATA9 SPCS2 SPEN SPG7 SPINK13 SPINK5 SPOCK3 SPP1 SPTBN1 SQSTM1 SRCAP SREBF2 SREK1 SRGAP2 SRSF7 SS18L1 SSMEM1 SSTR1 SSUH2 STAC STAG1 STAT3 STIL STMP1 STPG4 STRADA STRIP2 STRN STXBP5 STYXL2 SUCO SULF2 SUPT5H SUPT6H SUSD1 SUSD2 SVEP1 SWAP70 SYCP2 SYCP3 SYN2 SYNE1 SYNE2 SYNM SYNRG SYT14 TACC3 TACR2 TAF1 TAF10 TAF11L12 TAF2 TAF8 TAFAZZIN TANC1 TAOK1 TARS3 TAS1R2 TBATA TBC1D10C TBC1D23 TBC1D26 TBC1D9 TBC1D9B TBX20 TBXA2R TCERG1 TCF24 TCF4 TCHH TDRD10 TDRD6 TENT5A TESC TEX13D TEX15 TEX2 TEX55 TF TG TGFBI THADA TIMELESS TINAG TLN1 TLR5 TLR8 TM7SF2 TMC2 TMC8 TMEM108 TMEM117 TMEM131 TMEM132A TMEM132D TMEM151B TMEM158 TMEM179B TMEM181 TMEM182 TMEM183A TMEM186 TMEM190 TMEM191B TMEM191C TMEM232 TMEM26 TMEM266 TMEM275 TMEM35A TMEM74B TMEM87B TMEM94 TMPRSS5 TMTC1 TMTC4 TMUB2 TNC TNFAIP3 TNFAIP6 TNFSF10 TNIK TOGARAM2 TOP3A TOPAZ1 TOR4A TOX TP53 TPBGL TPCN2 TPR TRAF4 TRAF5 TRAM1 TRANK1 TRAPPC14 TRHDE TRHR TRIM16 TRIM2 TRIM29 TRIM44 TRIM45 TRIM5 TRIO TRIP4 TRMT10C TRMT61B TRPA1 TRPC7 TRPM6 TRPM8 TRPS1 TRPT1 TRRAP TSEN2 TSFM TSHZ3 TSLIG2 TSPAN7 TSPOAP1 TSPYL5 TSSK3 TSTD2 TTBK1 TTC34 TTC6 TTL TTLL4 TTN TUSC1 TXLNB TXNL1 U2AF1 UBAP2L UBE2NL UBL4B UBLCP1 UBOX5 UBR4 UBR5 UBXN2A UCHL1 UGGT1 UGT1A4 ULK4 UMPS UNC13A UNC13B UNC13D UNC79 UNC80 UPF1 UPF2 URGCP UROC1 USH2A USP19 USP26 USP51 USP7 UTP4 VASP VAV2 VCAN VCL VCP VCX VGF VIP VIPR1 VPS13A VRK1 VSIG10L VSTM1 VTI1A VWA3B WASHC3 WASL WBP4 WDFY4 WDR11 WDR12 WDR35 WDR4 WDR5B WDR81 WDR89 WIZ WNK1 WNK3 WNT10A WNT7A XCR1 XRCC1 XRCC3 XRN1 XRN2 XYLT1 YBX2 YDJC YLPM1 ZACN ZAN ZBED3 ZBED4 ZBP1 ZBTB11 ZBTB18 ZBTB33 ZBTB37 ZBTB38 ZBTB45 ZBTB6 ZC3H12B ZC3HAV1 ZCCHC24 ZFHX3 ZFHX4 ZFP36 ZFPM1 ZFR ZFYVE28 ZFYVE9 ZHX1 ZIC1 ZKSCAN2 ZKSCAN8 ZMYM6 ZNF106 ZNF107 ZNF112 ZNF133 ZNF141 ZNF148 ZNF18 ZNF235 ZNF281 ZNF300 ZNF326 ZNF354A ZNF384 ZNF426 ZNF430 ZNF433 ZNF438 ZNF439 ZNF445 ZNF460 ZNF493 ZNF524 ZNF529 ZNF536 ZNF541 ZNF546 ZNF568 ZNF573 ZNF580 ZNF593 ZNF594 ZNF638 ZNF648 ZNF676 ZNF677 ZNF684 ZNF704 ZNF705A ZNF71 ZNF724 ZNF746 ZNF749 ZNF789 ZNF79 ZNF804A ZNF805 ZNF808 ZNF81 ZNF839 ZNF850 ZNF90 ZNF98 ZNRF1 ZRSR2 ZSCAN21 ZSCAN25 ZSCAN5A ZSWIM6 ZSWIM8 ZXDC ZYG11B ZZEF1

Column: 43018_2024_882_MOESM3_ESM.xlsx-Suppl_Table3-Supplementary_Table_3
Genes (590): AACS AAK1 AARS1 ABCA6 ABCF3 ABHD17A ACAD10 ACOX3 ACSS1 ACTR3 ADD1 ADO AFF1 AHNAK AKAP13 AKAP8L AMDHD1 ANAPC16 ANAPC5 ANG ANKRD11 ANKRD13C ANKRD13D ANKRD17 AP1B1 API5 APTX ARFGEF1 ARHGAP18 ARHGEF19 ARHGEF2 ARHGEF3 ARID5B ARL8B ARMC1 ARMC6 ASB8 ASXL1 ATAD3B ATG16L1 ATG9A ATP6V0D1 AUH AVL9 B3GNT2 BAG4 BAIAP2 BAZ2A BBC3 BCL2L1 BCLAF1 BHLHE40 BLTP2 BRD2 BRI3 C11orf68 C2CD3 C5orf15 CAMK2G CANT1 CAPRIN1 CASC3 CBX8 CCDC32 CCDC71 CDC42EP3 CDC42SE1 CDH1 CDS1 CEBPB CEMP1 CEP120 CERS2 CERT1 CGN CHD8 CHMP7 CLASP1 CMPK1 CMTM8 CNOT10 CNOT12 CNOT2 COG4 COMMD2 CRACR2B CRTC1 CSNK1D CSRNP1 CTCF CTPS2 CTSE CTTNBP2NL CTXN1 CUX1 CYBRD1 DAP DBN1 DCDC2 DCTN1 DCUN1D4 DDX11 DDX28 DDX3X DDX60 DEGS1 DGKB DGKQ DHCR24 DHPS DHX15 DHX30 DIP2B DNAAF2 DNAJC13 DNAJC22 DNASE2 DPH1 DPH3 DPY19L3 DTD1 DUS2 E2F4 E2F5 ECHDC1 ELAVL1 ELOVL5 ELP1 ELP2 EMP1 ERBIN ERCC6 ERGIC1 ERMARD ERMP1 ESRP1 EXOC2 EXOC3 EXOC6 EXOSC5 FADS3 FAM120A FAM120AOS FAM13A FAM168B FAN1 FBXL15 FBXL2 FBXO21 FEM1A FLII FLNB FLYWCH1 FNDC3B FOXP1 FRS2 FSAF1 FUT8 FUT9 GAA GAK GALNT3 GANAB GAR1 GBF1 GCC2 GEMIN8 GGA1 GLG1 GLI3 GLRX3 GLUD1 GLYR1 GNPDA2 GNPNAT1 GNS GOLGA1 GOLGB1 GOSR1 GPRC5C GRSF1 GSK3A HACE1 HAUS2 HDAC8 HECTD1 HECTD3 HEXIM1 HMGCR HMGCS1 HNRNPA0 HNRNPDL HOXB3 HSD17B11 HSPA1B HUWE1 IARS2 IDS IER5 IER5L IFNGR2 IFT20 IKBKB IKBKG IL6ST ING2 INIP INO80 INTS3 INTS6 ISG20L2 ITPKC ITPR2 IWS1 JKAMP KAT6A KBTBD2 KCP KCTD13 KDM7A KIAA0232 KIAA1217 KLF4 KLHL8 KLHL9 KPNA2 KRR1 LAMB2 LARP1 LDLR LEPROT LGALS8 LHFPL5 LIAT1 LMO4 LONP2 LRP6 LRPPRC LRRC20 LSS LUZP1 LZTFL1 LZTS2 MACIR MAGI1 MAK16 MAL2 MAN2B2 MAP2K2 MAP2K3 MAP3K7 MAPK1 MAPRE3 MARK3 MAST2 MAT2A MATCAP1 MAVS MBD3 MBNL1 MBP MBTPS1 MCFD2 MCL1 MCM3AP MCMBP MEPCE METTL17 METTL2B MFN2 MIDEAS MIER1 MIIP MIMS2 MINDY1 MOSPD2 MR1 MRPS27 MSL2 MST1R MTA3 MTOR MTUS1 MVK MYC MYD88 MYLIP MYRF N4BP2L2 NAA35 NADK NBEAL1 NBPF14 NCDN NDRG3 NEDD1 NEK5 NET1 NIBAN2 NIP7 NKTR NOB1 NOD1 NOL10 NOMO2 NOTCH3 NPEPPS NPIPB4 NPIPB5 NPLOC4 NRIP1 NSD3 NSF NUDT4 NUDT4B OCLN ODF2L OGDH OGT OLA1 OR14J1 ORC2 OSBPL5 OSTF1 PALLD PAN3 PAQR4 PARP10 PARP9 PAWR PCDH1 PCGF1 PCMTD2 PDXDC1 PERP PGAP1 PHACTR4 PHF14 PHF6 PHRF1 PHTF2 PI4KA PIAS3 PIGG PIK3R1 PIP4K2C PLOD3 PMM2 PNPLA6 PNPLA8 POLE POLR2A POLR2M POM121C POMT1 PPFIBP1 PPP1CC PPP1R15A PPP1R21 PPP2R5A PPP4R3A PREPL PRKAA1 PRKAG2 PROCR PRPF3 PRPF38B PRPS1 PRR5 PRSS22 PSMC6 PTBP1 PTDSS2 PTGR3 PTPN1 PTPN7 PTPRF PTRH2 PYGB PYGO2 RAB14 RAB5B RAB9A RABGAP1L RABL2B RAD54L2 RANBP2 RARG RAVER1 RBBP5 RBBP6 RBM14 RBMS1 RCL1 RCN1 RDH14 RELA REXO4 RGP1 RHBDF2 RIF1 RIPK1 RLIM RNF10 RNF11 RNF111 RNF123 RNF144B RNF149 RNF31 RNF4 RNF40 RPRD2 RPS12 RPS6KB1 RTCB SACK1F SAP30L SAV1 SCARB2 SCNN1A SCUBE2 SCYL3 SEC23IP SEC61A1 SENP2 SERAC1 SERTAD3 SF3B3 SFSWAP SGK3 SGSH SH3BP1 SH3GL1 SIPA1L2 SKIC2 SLC11A2 SLC17A5 SLC19A2 SLC1A2 SLC20A2 SLC25A43 SLC27A1 SLC27A3 SLC30A7 SLC35F5 SLC44A1 SLC44A2 SLC71A2 SLC8B1 SMAD2 SMARCA5 SMG1 SMIM1 SMYD2 SNAPC1 SNX15 SOS2 SOX9 SPATS2L SPEN SPICE1 SPINT1 SRD5A1 SREBF2 SRP68 SRSF1 SRSF4 SS18 SS18L2 STARD7 STAT6 STRAP STX16 SUGT1 SUN2 SUPT5H SYAP1 SYCP2 SYMPK SYPL1 TACC2 TAF1B TAF1D TANK TAOK3 TARDBP TARS1 TBC1D22A TBC1D8 TBC1D9B TBCK TBL1X TBX3 TCIRG1 TEN1 TENT2 TET2 TEX10 THAP7 THUMPD1 THUMPD2 TJP2 TM2D3 TM9SF1 TM9SF3 TMEM123 TMEM175 TMEM181 TMEM209 TMEM259 TMEM41B TMEM68 TNFRSF14 TNIP1 TNKS2 TNS3 TOM1L1 TOMM70 TOP3B TOR1AIP1 TPMT TPP1 TRAF5 TRAPPC13 TRAPPC2 TRAPPC2B TRAPPC6B TRIB1 TRIM4 TRIM8 TSC22D1 TTC17 TTC27 TXNDC15 TYW1 UBAC1 UBE2Z UBQLN4 UQCC1 USP36 USP38 USP48 UTP25 VARS1 VASP VCL VIPR1 VPS13C WAC WASF2 WBP11 WDPCP WDR33 WDR48 WEE1 WIPF2 WNK1 WRAP73 WRNIP1 XPO6 YTHDC1 YTHDF1 YY1 ZBTB17 ZBTB20 ZBTB7A ZFAND1 ZFAND2B ZFP36L2 ZMIZ1 ZNF219 ZNF226 ZNF331 ZNF347 ZNF44 ZNF440 ZNF471 ZNF480 ZNF512 ZNF547 ZNF552 ZNF562 ZNF652 ZNF680 ZNF692 ZNF703 ZNHIT3 ZSWIM1 ZSWIM6

Column: 43018_2024_882_MOESM3_ESM.xlsx-Suppl_Table3-Unnamed_1
Genes (7): CRIP2 MYL6 NDUFA12 PFN1 PRDX2 RPL35 TXN

Column: 43018_2024_882_MOESM4_ESM.xlsx-Fig_3e-Hugo_Symbol; 43018_2024_882_MOESM4_ESM.xlsx-Fig_3e-Gene; 43018_2024_882_MOESM4_ESM.xlsx-Fig_3e-SYMBOL; 43018_2024_882_MOESM4_ESM.xlsx-Fig_3e-HGNC_ID
Genes (78): APC APC2 ARID1A ASXL1 ATM ATR BAP1 CARD11 CBFB CDH1 CDK12 CDKN2A CFTR CIC CREBBP CSF3R DNMT3B E2F3 EP300 ERBB2 ESR1 FAT3 FBXW7 FLT4 FOXA1 FOXP1 FYN GATA3 H3C12 H3C3 HORMAD1 IGF1R INPP4A INPP4B KDM6A KLF4 KMT2A KMT2C MAPK1 MAPKAP1 MED12 MGA MSH6 MUTYH NBN NCOA3 NOTCH1 NOTCH4 NSD1 NSD2 NUP93 PALB2 PARP1 PDGFRA PIK3CA PIK3CD PIK3R3 PMS1 PTCH1 PTPRD RB1 RRAGC SDHA SETD2 SMARCA4 SMARCD1 SOCS1 SOX17 SPEN STAT3 TNFAIP3 TOP3A TP53 U2AF1 UPF1 ZFHX3 ZNF536 ZRSR2

Column: 43018_2024_882_MOESM4_ESM.xlsx-Fig_4d-Unnamed_0
Genes (41): ALPG ANKRD10 B3GNT5 CIMAP1D CPT1C CUX1 CYTH2 DDA1 DMBT1 DVL1 FAM117A FGFR1 FOXB2 GANAB GON4L HDC HNRNPCL2 HSF5 INMT KCNB2 KLHDC4 KPNA2 LDLRAD1 LRRC8B MAGED1 METTL9 MKRN3 NKPD1 NOS1AP OR51G1 OR56B1 PCDHB3 PROC PTGER4 RSPO2 SIM2 SNRPE TAS2R9 TMEM123 UBTFL1 VN1R5
